Source: Rummagene, which extracts columns of genes from supplementary tables. Genes are given as human symbols even where the study used another organism, and not in the table's order.

Genes (15): ANKDD1B BCL9L COL18A1 FOXD4L3 HDAC11 MID2 MIDN MTMR9 POM121 RLF SALL3 SEMA4C ST6GAL2 VPS13C WIPF2
Column: ADVS-8-2001978-s007.xlsx-Sheet1-Table_S10_Algorithm_15_genes_of_C-classifier
Caption: This allowed us to develop a CRISPR‐classifier (C‐classifier) consisting of 15 core genes (Table **S10**)  Supporting Table 8  Click here for additional data file

Genes (739): AAAS ABCA13 ABCA3 ABCB1 ABCC6 ABCC9 ABCD1 ABCF2 ABCF3 ABL2 ACOX3 ADAM20 ADAM32 ADCY9 ADGRE2 ADGRL4 ADGRV1 AEBP2 AGAP5 AGL AGPAT2 AHI1 AIFM2 AKAP8L AKNA ALAS2 ALDH16A1 ALDH9A1 ALK ALKBH6 ALPK1 AMDHD2 ANKDD1B ANKRD24 ANKRD50 ANKRD62 ANTXRL AP1M2 AP3D1 APOF APOL3 APP ARAF ARHGAP17 ARHGAP27 ARHGAP5 ARHGAP8 ARHGEF10 ARHGEF12 ARHGEF33 ARID1A ARID1B ARL6IP4 ARMC5 ASB2 ASCC3 ATG2A ATP1A2 ATP2A1 ATP2A3 ATRIP ATXN2L AXDND1 AXL B4GALNT4 BAZ2A BCAN BCAS4 BCL2L1 BCL9L BCR BEND3 BHLHE22 BICRA BLTP2 BMP10 BMP2K BRWD3 BTAF1 BTN3A1 C2CD3 CA5A CACHD1 CACNA1D CANX CAPRIN1 CASP2 CBL CCDC136 CCDC149 CCDC39 CCDC88C CCNE1 CDC42BPA CDC42BPG CDH20 CDH23 CDK10 CDON CELA3A CELSR3 CENPL CENPN CEP126 CEP162 CEP170B CFAP58 CFP CHD6 CHST2 CLCA4 CLEC16A CLEC4G CLPTM1L CLSTN1 CNGA3 COG4 COL15A1 COL17A1 COL18A1 COL22A1 COL4A1 COL4A2 COL6A2 COLGALT1 COMTD1 COPS3 CPAMD8 CPVL CROCC CRTAC1 CSF2RA CTC1 CTCFL CTTNBP2NL CYP39A1 CYP4F3 CYP7B1 CYTH4 CYTIP DAPK1 DBNL DBR1 DCAF4L2 DCAF8 DCLK2 DCLRE1C DDN DDR2 DDX17 DDX19B DDX60 DEF8 DENND2C DERL2 DGLUCY DICER1 DIP2C DNA2 DNAH3 DNAH7 DNAJB4 DNAJC13 DNM2 DOCK2 DOCK3 DOCK4 DOCK6 DSCAML1 DSP DTHD1 DUOXA1 DUSP4 DYNC1H1 DYNC2I1 ECT2 EDA EEIG2 EFCAB5 EHMT1 EIF2D EIF3I EIF4A2 EIF4E EIF4ENIF1 EIF5A ELAPOR2 ELP4 EMILIN1 ENO3 EPHB3 EPHB6 ERBB3 ERG ERV3-1 EVL EXOC3 EXOC4 EXOC6B EXOSC1 EYA4 EZH1 EZR FAM117B FAM184B FAM194C FAM3A FAM43A FANCA FASN FASTKD1 FAT1 FBLIM1 FBXO41 FBXW2 FCHSD2 FEM1B FHIP2B FLII FLNC FLRT3 FMN2 FNIP1 FOSL2 FOXD4L3 FOXN1 FOXP3 FRMD4A FRYL GABRG3 GALNT6 GATAD2A GBF1 GCNT2 GDPD3 GFM1 GIGYF2 GJA3 GOLGA8H GON4L GPC4 GPD2 GPM6A GPR173 GREB1 GRID1 GRID2 GRIN2B GSPT1 GUSB HACD4 HCN3 HDAC11 HDLBP HEATR5B HEPH HERC1 HERC2 HHIPL1 HIP1R HK2 HMCN1 HNF4G HNRNPM HSF1 HSPA4 HTRA2 IDO2 IGFN1 IGHMBP2 IL5RA INF2 INPP4B INPP5B INTS1 INTS15 IRF1 IRF2BPL IRS1 ISLR2 ITGA7 ITGAE ITIH6 ITPKB ITPKC ITSN1 JAG1 JAKMIP1 JPT1 KATNB1 KCNH3 KCNH8 KCNQ2 KCTD13 KDR KIAA1217 KIAA1328 KIDINS220 KIF19 KLHL4 KLHL40 KMT2B KNDC1 KNL1 KNTC1 KPNA7 KRAS KRT13 KRT20 KRT74 KRT79 KYAT1 LAPTM5 LARP1B LCK LGALS14 LMNA LPP LRBA LRFN5 LRIG1 LRP1 LRRC73 LRRK1 LTBP1 LVRN LY6D LY9 LZTS2 MAG MAGEB1 MAGIX MAGT1 MAP2K4 MAP3K1 MAP3K10 MAP3K12 MAP4K1 MAPK10 MATR3 MBD6 MBTPS2 MCAM MEGF8 MET METTL3 MFHAS1 MIA3 MIB1 MICA MICAL2 MICALL1 MID2 MIDN MIER2 MIGA2 MIPOL1 MLX MLXIPL MMP1 MN1 MOCOS MRI1 MRPS5 MS4A6A MST1R MTMR1 MTMR6 MTMR9 MTNAP1 MTO1 MTPAP MTX3 MUC5B MYO10 MYO16 MYO18A MYO7A MYOF MYPN NACAD NAV2 NBAS NBEA NBPF12 NBPF15 NBPF3 NCAN NCKAP5L NCOA3 NEK4 NEK7 NFE2L1 NFXL1 NLRP2 NMD3 NOL4L NOL6 NPEPPS NPIPB5 NR1I2 NR2F1 NRP2 NRXN2 NTM NTMT2 NTSR2 NUGGC NUP35 OBSCN OGT OPALIN OR11H12 OR2T34 OR4A15 OR4D10 OR4F15 OR5V1 OSBPL11 OSTC OTX1 OXA1L P2RX2 PAAF1 PACS2 PARD6A PARP14 PAWR PCDH10 PCDH7 PCDHB14 PCDHB15 PCIF1 PCNT PCNX3 PDE11A PDE4C PDGFC PDLIM7 PDZRN3 PELP1 PEX6 PFKM PGAP6 PGBD5 PGGHG PHC2 PHF10 PIGQ PIK3C2A PIK3C2G PIK3CA PIWIL1 PKD1 PKDREJ PLA2G4F PLB1 PLCD1 PLCH1 PLCZ1 PLEC PLEKHG3 PLEKHH2 PLPPR2 PLXNB1 PLXNB2 POGZ POLL POLQ POLR2B POM121 POTEE POTEF POU6F2 PPARD PPM1M PPP1R10 PPP1R7 PRAMEF17 PRDM7 PRDM8 PRKCSH PRKD2 PRMT7 PROS1 PRPF40A PRR11 PRRC2A PSG1 PSMD1 PTF1A PTGS2 PTPN23 PTPN9 PXDNL QPCTL RAB11FIP1 RAB44 RACGAP1 RAD9A RADIL RB1CC1 RBAK RBFOX3 RBM25 RBM34 RBM39 RBM42 RDX RECQL5 RFX7 RGL2 RIOK1 RLF RNF113A RNF157 RNF20 RNF208 RNF215 RNMT ROBO2 RPS2 RPTOR RSF1 RTEL1 RTF1 RTL1 RTL4 RTTN RUNX1 RUSC2 RUVBL2 SACK1B SALL3 SAMD14 SAMD15 SAMD9L SAP130 SASH1 SATB1 SBF1 SBK1 SBNO1 SCAMP3 SCN3A SCN8A SCNN1G SEC23B SEC31A SEC62 SEMA4C SERPINA5 SERPINE3 SFI1 SFSWAP SHANK2 SHKBP1 SHPRH SIGLEC11 SIGLEC7 SIPA1L1 SIRT7 SKIC3 SLC12A1 SLC12A7 SLC12A9 SLC1A5 SLC26A8 SLC35G5 SLC45A3 SLCO4A1 SLCO5A1 SLIT1 SMC5 SMC6 SMTN SNRPN SON SOX8 SP4 SPAG1 SPATA31A3 SPDYE5 SPEN SPG11 SPICE1 SPMIP9 SPPL2C SPRYD3 SPTAN1 SPTBN4 SRCAP SREBF2 SREK1 SRMS SRPRA SSRP1 ST14 ST6GAL2 STAG1 STAT1 STAU2 STK11 STK24 STK25 STOX1 SUN3 SUPT20HL2 SUPT6H SUV39H2 SWT1 SYNE2 SYNPO2L SYP SYT3 SZT2 TADA2B TADA3 TAF10 TAF5 TAF8 TANC2 TASOR2 TBC1D25 TBC1D9B TBL1XR1 TCEAL7 TDRD1 TDRD12 TDRD7 TENM2 TENM4 TERT TGFBR2 TGM3 THAP12 THBS1 TIAM2 TIGD7 TIMELESS TIMM44 TK1 TLCD3A TLE2 TMEM151B TMEM43 TMPRSS9 TMTC1 TNR TNRC18 TNS1 TOP3B TOR1AIP2 TP53BP1 TP53BP2 TRABD2B TRAF7 TRANK1 TRIM33 TRIM39-RPP21 TRIM46 TRIM71 TRIOBP TRIP12 TRMT1 TRPM3 TST TTBK2 TTC17 TTC7B TTLL3 TTLL4 TUBB1 TUBB6 TUBGCP6 TULP3 TUT1 TUT7 TYRO3 U2AF1 UBA2 UBA6 UBE2J2 UBE2L3 UBE4B UBR5 UFL1 UGGT1 UNC45A URB1 USP13 USP38 USPL1 VAX2 VEPH1 VIM VPS13B VPS13C VWA1 WASHC1 WDR17 WDR81 WIPF2 WIZ XAB2 XIRP1 YWHAB ZBTB7B ZC3H10 ZC3H6 ZFHX4 ZFX ZIM2 ZIM3 ZMIZ2 ZMYM4 ZNF132 ZNF212 ZNF226 ZNF236 ZNF264 ZNF267 ZNF367 ZNF382 ZNF395 ZNF470 ZNF485 ZNF521 ZNF610 ZNF669 ZNF682 ZNF701 ZNF827 ZNF836 ZNF875 ZNF91 ZPR1 ZSWIM5 ZZZ3
Column: ADVS-8-2001978-s003.xlsx-Sheet1-Gene
Caption: After filtration, only 744 candidate genes were retained (p < 0.25) (Figure 3A; Table **S7**)  Supporting Table 5  Click here for additional data file

Genes (285): ABCA13 ABCA3 ABCB1 ABCC9 ABCF2 ABL2 ACOX3 ADAM20 ADGRE2 ADGRL4 AEBP2 AGAP5 AHI1 AKAP8L ALAS2 ALDH16A1 ALK ALKBH6 ALPK1 ANKDD1B ANKRD24 ANKRD50 ANKRD62 ARAF ARHGAP27 ARHGEF10 ARHGEF12 ARID1A ARMC5 ASB2 ATG2A ATP2A1 ATP2A3 ATXN2L BCAN BCAS4 BCL2L1 BCL9L BICRA BRWD3 CANX CASP2 CBL CDC42BPA CDH20 CDH23 CDON CELSR3 CENPN CHD6 CHST2 CLCA4 CLEC4G COL17A1 COL18A1 COL4A1 COL4A2 CPAMD8 CRTAC1 CTC1 CYP7B1 CYTH4 CYTIP DAPK1 DCAF8 DCLK2 DCLRE1C DDN DICER1 DOCK2 DOCK3 DOCK6 DSCAML1 DUSP4 ECT2 EEIG2 EFCAB5 EHMT1 EIF4E EPHB3 ERV3-1 EZR FAM194C FAM3A FASN FAT1 FBXO41 FEM1B FHIP2B FLII FLNC FMN2 FOXD4L3 GATAD2A GIGYF2 GJA3 GON4L GPD2 GPM6A GRID2 GUSB HACD4 HCN3 HDAC11 HEATR5B HERC1 HHIPL1 HK2 HTRA2 IGFN1 IL5RA INPP4B IRF1 IRS1 ITGAE ITPKC ITSN1 KATNB1 KCNH3 KCTD13 KLHL4 KMT2B KNDC1 KNTC1 KRT20 KRT74 KRT79 LRP1 LRRC73 LY6D LY9 MAGIX MAGT1 MAP3K12 MAP4K1 MEGF8 MIA3 MICA MID2 MIDN MIER2 MIGA2 MLXIPL MN1 MRPS5 MTMR9 MTPAP MTX3 MYO16 NBPF3 NCAN NEK4 NEK7 NFE2L1 NLRP2 NPIPB5 NR1I2 NR2F1 OR4D10 OR5V1 OTX1 PACS2 PARP14 PCDH10 PCIF1 PCNT PDE11A PDLIM7 PDZRN3 PGAP6 PIK3C2A PIK3C2G PIK3CA PKDREJ PLA2G4F PLCH1 PLCZ1 PLEKHG3 PLXNB1 POGZ POLL POLQ POLR2B POM121 POTEE PPARD PPM1M PRKCSH PRKD2 PRMT7 PTGS2 RAB11FIP1 RBAK RBM34 RBM39 RGL2 RIOK1 RLF RNF215 RNMT ROBO2 RTL1 RTL4 RUNX1 SALL3 SAMD15 SAMD9L SASH1 SATB1 SBF1 SBK1 SCAMP3 SCN3A SCN8A SEC23B SEMA4C SERPINE3 SFI1 SFSWAP SHKBP1 SIRT7 SLC12A1 SLC26A8 SLCO5A1 SLIT1 SMC5 SMTN SNRPN SPAG1 SPATA31A3 SPDYE5 SPG11 SPMIP9 SPRYD3 SPTBN4 SSRP1 ST6GAL2 STK11 STK24 SUPT20HL2 SZT2 TADA2B TADA3 TAF10 TAF5 TBC1D9B TDRD7 TENM2 TENM4 TLCD3A TMEM151B TMPRSS9 TNS1 TOP3B TOR1AIP2 TP53BP1 TP53BP2 TRAF7 TRIM33 TRIM46 TRIM71 TRIOBP TUT1 UBR5 UGGT1 UNC45A VAX2 VPS13B VPS13C WIPF2 XAB2 XIRP1 ZFX ZIM2 ZMIZ2 ZNF132 ZNF236 ZNF264 ZNF267 ZNF367 ZNF395 ZNF682 ZNF701 ZNF875 ZZZ3
Column: ADVS-8-2001978-s005.xlsx-all_286_genes-Gene
Caption: candidates to a total of 286 genes related to drug resistance (Figure 3C; Table **S9**)  Supporting Table 9  Click here for additional data file

Genes (172): ABCA13 ABCB1 ABCF2 ACOX3 ADGRL4 AEBP2 AHI1 AKAP8L ALAS2 ALDH16A1 ALKBH6 ANKRD24 ARHGEF12 ARMC5 ASB2 ATG2A ATP2A1 ATXN2L BCAN BCAS4 BCL2L1 BICRA CBL CDH20 CDH23 CELSR3 CHD6 CHST2 CLCA4 COL18A1 COL4A1 COL4A2 CPAMD8 CRTAC1 CTC1 DAPK1 DCAF8 DCLRE1C DICER1 DOCK2 DOCK3 DOCK6 DSCAML1 ECT2 EIF4E EZR FAM194C FAM3A FASN FEM1B FHIP2B FLNC FMN2 GATAD2A GIGYF2 GON4L GPM6A GRID2 HCN3 HDAC11 HEATR5B HHIPL1 HTRA2 IGFN1 IL5RA IRF1 ITGAE ITPKC ITSN1 KATNB1 KCNH3 KCTD13 KMT2B KNDC1 KNTC1 KRT20 KRT74 KRT79 LRP1 LY6D LY9 MAGT1 MAP3K12 MEGF8 MIA3 MIER2 MIGA2 MLXIPL MN1 MRPS5 MTMR9 MTX3 NCAN NEK7 NFE2L1 NR2F1 OR5V1 PACS2 PCDH10 PCIF1 PDLIM7 PDZRN3 PGAP6 PIK3C2G PIK3CA PKDREJ PLCH1 PLEKHG3 POGZ POLR2B POM121 PPARD PPM1M PRKCSH PRKD2 PRMT7 PTGS2 RAB11FIP1 RBM34 RGL2 RNMT ROBO2 RTL1 RTL4 RUNX1 SASH1 SBF1 SBK1 SCAMP3 SCN8A SEC23B SEMA4C SERPINE3 SFI1 SFSWAP SHKBP1 SLC26A8 SLCO5A1 SNRPN SPAG1 SPATA31A3 SPTBN4 ST6GAL2 STK11 SUPT20HL2 TADA2B TAF5 TENM4 TMEM151B TMPRSS9 TNS1 TOP3B TP53BP2 TRIM33 TRIM46 TRIM71 TRIOBP TUT1 UBR5 UGGT1 UNC45A VAX2 VPS13B ZFX ZIM2 ZMIZ2 ZNF132 ZNF267 ZNF367 ZNF395 ZNF701 ZZZ3
Column: ADVS-8-2001978-s005.xlsx-DDP-Gene
Caption: candidates to a total of 286 genes related to drug resistance (Figure 3C; Table **S9**)  Supporting Table 9  Click here for additional data file

Genes (260): ABCA13 ABCA3 ABCB1 ABCC9 ABCF2 ABL2 ACOX3 ADAM20 ADGRE2 AEBP2 AGAP5 AHI1 AKAP8L ALAS2 ALDH16A1 ALK ALKBH6 ALPK1 ANKDD1B ANKRD50 ANKRD62 ARAF ARHGAP27 ARHGEF10 ARHGEF12 ASB2 ATG2A ATP2A1 ATP2A3 ATXN2L BCAN BCAS4 BCL2L1 BCL9L BICRA BRWD3 CANX CASP2 CBL CDH20 CDH23 CDON CENPN CHD6 CHST2 CLCA4 CLEC4G COL17A1 COL18A1 COL4A1 COL4A2 CPAMD8 CRTAC1 CTC1 CYP7B1 CYTH4 CYTIP DAPK1 DCAF8 DCLK2 DCLRE1C DDN DICER1 DOCK2 DOCK3 DOCK6 DSCAML1 DUSP4 ECT2 EEIG2 EFCAB5 EHMT1 EIF4E EPHB3 ERV3-1 EZR FAM3A FASN FAT1 FBXO41 FEM1B FHIP2B FLII FLNC FMN2 FOXD4L3 GATAD2A GIGYF2 GJA3 GON4L GPD2 GPM6A GRID2 GUSB HACD4 HDAC11 HEATR5B HERC1 HTRA2 IGFN1 IL5RA INPP4B IRS1 ITGAE ITSN1 KCNH3 KLHL4 KMT2B KNDC1 KNTC1 KRT20 KRT74 KRT79 LRP1 LRRC73 LY6D LY9 MAGIX MAGT1 MAP3K12 MAP4K1 MEGF8 MIA3 MICA MID2 MIDN MIER2 MIGA2 MLXIPL MN1 MRPS5 MTMR9 MTPAP MTX3 MYO16 NBPF3 NCAN NEK4 NEK7 NFE2L1 NLRP2 NPIPB5 NR2F1 OR4D10 OR5V1 OTX1 PACS2 PARP14 PCDH10 PCIF1 PCNT PDE11A PDLIM7 PDZRN3 PGAP6 PIK3C2G PIK3CA PKDREJ PLCH1 PLCZ1 PLEKHG3 PLXNB1 POGZ POLL POLQ POLR2B POM121 POTEE PPARD PPM1M PRKCSH PRMT7 PTGS2 RAB11FIP1 RBAK RBM34 RBM39 RGL2 RIOK1 RLF RNF215 RNMT RTL1 RTL4 RUNX1 SALL3 SAMD15 SAMD9L SASH1 SATB1 SBF1 SBK1 SCAMP3 SCN8A SEC23B SEMA4C SERPINE3 SFI1 SFSWAP SHKBP1 SIRT7 SLC12A1 SLC26A8 SLCO5A1 SLIT1 SMC5 SMTN SNRPN SPAG1 SPATA31A3 SPDYE5 SPG11 SPRYD3 SPTBN4 SSRP1 ST6GAL2 STK11 STK24 SUPT20HL2 SZT2 TADA2B TADA3 TAF10 TAF5 TBC1D9B TDRD7 TENM2 TENM4 TLCD3A TMEM151B TMPRSS9 TNS1 TOP3B TOR1AIP2 TP53BP1 TP53BP2 TRAF7 TRIM33 TRIM46 TUT1 UBR5 UGGT1 UNC45A VAX2 VPS13B VPS13C WIPF2 XAB2 XIRP1 ZFX ZIM2 ZNF132 ZNF236 ZNF264 ZNF267 ZNF367 ZNF682 ZNF701 ZNF875 ZZZ3
Column: ADVS-8-2001978-s005.xlsx-DDP_Taxol-Gene
Caption: candidates to a total of 286 genes related to drug resistance (Figure 3C; Table **S9**)  Supporting Table 9  Click here for additional data file

Genes (88): ABCB1 ABCF2 ADAM20 AEBP2 AHI1 AKAP8L ANKRD62 ARHGEF12 ARID1A ASB2 ATG2A BCAS4 BCL9L CANX CDC42BPA CDH20 CELSR3 CHST2 CLCA4 COL17A1 COL4A1 COL4A2 CRTAC1 CTC1 DCAF8 DCLRE1C EFCAB5 EIF4E EZR FAM3A FAT1 FEM1B FLNC GIGYF2 GPD2 HDAC11 HEATR5B HERC1 HK2 IRS1 ITGAE KCNH3 KMT2B KRT20 KRT79 LY9 MAGT1 MIA3 MN1 MRPS5 NCAN NLRP2 NR1I2 NR2F1 PACS2 PDLIM7 PDZRN3 PIK3C2A PIK3C2G PKDREJ PLA2G4F PLCH1 PLEKHG3 POGZ PPARD PPM1M PRKCSH RAB11FIP1 RBM39 RGL2 RTL4 SCAMP3 SCN3A SCN8A SEMA4C SFI1 SHKBP1 SIRT7 SLCO5A1 SPAG1 SPDYE5 SPMIP9 ST6GAL2 SUPT20HL2 TADA2B TENM4 TP53BP2 UBR5
Column: ADVS-8-2001978-s005.xlsx-Taxol-Gene
Caption: candidates to a total of 286 genes related to drug resistance (Figure 3C; Table **S9**)  Supporting Table 9  Click here for additional data file

Genes (143): AAMP ABCB6 ACSL3 AGFG1 ALPG ALPI ALPP ANKZF1 AP1S3 ARL4C ARMC9 ARPC2 ASIC4 ATG16L1 ATG9A B3GNT7 BCS1L C2orf72 CAB39 CATIP CCL20 CDK5R2 CFAP65 CHPF CHRND CHRNG CNOT9 CNPPD1 COL4A3 COL4A4 COPS7B CRYBA2 CTDSP1 CUL3 CXCR1 CXCR2 CYP27A1 DAW1 DES DGKD DIS3L2 DNAJB2 DNER DNPEP DOCK10 ECEL1 EFHD1 EIF4E2 EPHA4 FAM124B FARSB FBXO36 FEV GIGYF2 GLB1L GMPPA GPBAR1 GPR55 HJURP HTR2B IHH INHA INPP5D IRS1 ITM2C KCNE4 KCNJ13 MFF MOGAT1 MRPL44 NEU2 NGEF NHEJ1 NMUR1 NPPC NUCLEOLIN NYAP2 OBSL1 PAX3 PDE6D PID1 PLCD4 PNKD PRKAG3 PRSS56 PSMD1 PTMA PTPRN RESP18 RETREG2 RHBDD1 RNF25 RUFY4 SAG SCG2 SERPINE2 SGPP2 SH3BP4 SLC11A1 SLC16A14 SLC19A3 SLC23A3 SLC4A3 SNORC SP100 SP110 SP140 SP140L SPATA3 SPEG SPHKAP SPP2 STK11IP STK16 STK36 TEX44 TIGD1 TM4SF20 TMBIM1 TMEM198 TNS1 TRIP12 TRPM8 TTLL4 TUBA4A TUBA4B UGT1A1 UGT1A10 UGT1A3 UGT1A4 UGT1A5 UGT1A6 UGT1A7 UGT1A8 UGT1A9 USP37 USP40 VIL1 WDFY1 WNT10A WNT6 ZFAND2B ZNF142
Column: ADVS-8-2001978-s004.xlsx-CNV-dels-2q37_1
Caption: q < 0.25 revealed 14 focal amplifications and 28 focal deletions (Figure S2, Table **S4**)  Supporting Table 4  Click here for additional data file

Genes (5): OR51I1 OR51I2 OR52D1 UBQLN3 UBQLNL
Column: ADVS-8-2001978-s004.xlsx-CNV-dels-11p15_4
Caption: q < 0.25 revealed 14 focal amplifications and 28 focal deletions (Figure S2, Table **S4**)  Supporting Table 4  Click here for additional data file

Genes (6): NBPF14 NBPF15 PPIAL4A PPIAL4D PPIAL4E PPIAL4F
Column: ADVS-8-2001978-s004.xlsx-CNV-dels-1q21_2
Caption: q < 0.25 revealed 14 focal amplifications and 28 focal deletions (Figure S2, Table **S4**)  Supporting Table 4  Click here for additional data file

Genes (1024): AAMDC AASDHPPT ABCC8 ABCG4 ABTB2 ACAD8 ACAT1 ACCS ACCSL ACER3 ACP2 ACRV1 ACTN3 ACY3 ADAMTS15 ADAMTS8 ADM AGBL2 AHNAK AIP AKIP1 ALDH3B1 ALDH3B2 ALG8 ALG9 ALKBH3 ALKBH8 ALX4 AMBRA1 AMOTL1 AMPD3 ANAPC15 ANGPTL5 ANKK1 ANKRD13D ANKRD42 ANKRD49 ANO1 ANO3 ANO5 API5 APIP APLNR APLP2 APOA1 APOA4 APOA5 APOC3 AQP11 ARAP1 ARCN1 ARFGAP2 ARHGAP1 ARHGAP20 ARHGAP32 ARHGAP42 ARHGEF12 ARHGEF17 ARL14EP ARL2 ARRB1 ASCL3 ASRGL1 ATG13 ATG16L2 ATG2A ATL3 ATM ATP5MG B3GAT1 B3GAT3 B3GNT6 BACE1 BAD BANF1 BARX2 BATF2 BBOX1 BBS1 BCL9L BCO2 BDNF BEST1 BIRC2 BIRC3 BKGD BLID BMAL1 BRMS1 BSCL2 BSX BTBD10 BTBD18 BTG4 BUD13 C11orf16 C11orf24 C11orf52 C11orf58 C11orf65 C11orf68 C11orf71 C11orf86 C11orf87 C11orf91 C11orf96 C1QTNF4 C1QTNF5 C2CD2L C2CD3 CABP2 CABP4 CADM1 CALCA CALCB CAPN1 CAPN5 CAPRIN1 CARD16 CARD18 CARNS1 CASP1 CASP12 CASP4 CASP5 CAT CATSPER1 CATSPERZ CBL CCDC15 CCDC34 CCDC73 CCDC81 CCDC82 CCDC83 CCDC85B CCDC86 CCDC87 CCDC88B CCDC89 CCDC90B CCND1 CCS CD248 CD3D CD3E CD3G CD44 CD5 CD59 CD6 CD82 CDC42BPG CDC42EP2 CDCA5 CDK2AP2 CDON CELF1 CENATAC CEP126 CEP164 CEP295 CEP57 CFAP300 CFAP68 CFL1 CHEK1 CHKA CHORDC1 CHRDL2 CHRM1 CHRM4 CHST1 CKAP5 CLCF1 CLDN25 CLMP CLNS1A CLP1 CLPB CNIH2 CNOT12 CNTF CNTN5 COA4 COMMD9 COPB1 CORO1B COX8A CPSF7 CPT1A CREB3L1 CREBZF CRTAM CRY2 CRYAB CSKMT CSNK2A3 CSRP3 CST6 CSTF3 CSTPP1 CTNND1 CTR9 CTSC CTSF CTSW CTTN CUL5 CWC15 CWF19L2 CXCR5 CYB561A3 CYP2R1 DAGLA DBX1 DCDC1 DCPS DCUN1D5 DDB1 DDB2 DDI1 DDIAS DDX10 DDX25 DDX6 DEFB108B DENND5A DEPDC7 DEUP1 DGAT2 DGKZ DHCR7 DIXDC1 DKK3 DLAT DLG2 DNAJB13 DNAJC24 DNAJC4 DPAGT1 DPF2 DPP3 DRAP1 DRC12 DRD2 DSCAML1 DTX4 DYNC2H1 E2F8 EED EEF1G EFEMP2 EHBP1L1 EHD1 EHF EI24 EIF1AD EIF3M EIF4G2 ELF5 ELMOD1 ELP4 EML3 EMSY ENDOD1 ESAM ESRRA ETS1 EXPH5 EXT2 F2 FADD FADS1 FADS2 FADS3 FAM111A FAM111B FAM168A FAM180B FAM181B FAM76B FAM89B FANCF FAR1 FAT3 FAU FBXO3 FCHSD2 FDX1 FDXACB1 FEN1 FERMT3 FEZ1 FGF19 FGF3 FGF4 FIBIN FIBP FJX1 FKBP2 FLI1 FLRT1 FNBP4 FOLH1 FOLR1 FOLR2 FOLR3 FOSL1 FOXR1 FOXRED1 FREY1 FRMD8 FSHB FTH1 FUT4 FXYD2 FXYD6 FXYD6-FXYD2 FYRD1 FZD4 GAB2 GAL GAL3ST3 GALNT18 GANAB GAS2 GDPD4 GDPD5 GLB1L2 GLB1L3 GLYAT GLYATL1 GLYATL2 GNG3 GPHA2 GPR137 GPR152 GPR83 GRAMD1B GRIA4 GRIK4 GRK2 GRM5 GSTP1 GTF2H1 GUCY1A2 H2AX HARBI1 HEPACAM HEPHL1 HEPN1 HIKESHI HINFP HIPK3 HMBS HNRNPUL2 HOATZ HPS5 HSD17B12 HSPA8 HSPB2 HTATIP2 HTR3A HTR3B HYLS1 HYOU1 IFT46 IFTAP IGHMBP2 IGSF22 IGSF9B IL10RA IL18 IL18BP IMMP1L INCENP INPPL1 INSC INTS4 INTS5 IPO7 IRAG1 IZUMO1R JAM3 JAML JHY JRKL KAT5 KBTBD3 KBTBD4 KCNA4 KCNC1 KCNE3 KCNJ1 KCNJ11 KCNJ5 KCNK4 KCNK7 KCTD14 KCTD21 KDM2A KDM4D KDM4E KIAA1549L KIF18A KIRREL3 KLC2 KLHL35 KMT2A KMT5B KRTAP5-10 KRTAP5-11 KRTAP5-7 KRTAP5-8 KRTAP5-9 LAMTOR1 LARGE2 LAYN LDHA LDHAL6A LDHC LDLRAD3 LGALS12 LGR4 LIN7C LIPT2 LMO2 LPXN LRFN4 LRP4 LRP5 LRRC10B LRRC32 LRRC4C LRRC55 LRRN4CL LRTOMT LTBP3 LTO1 LUZP2 LYVE1 MACROD1 MADD MAJIN MAML2 MAP3K11 MAP4K2 MAP6 MAPK8IP1 MARK2 MCAM MDK ME3 MED17 MED19 MEN1 METTL15 MFRP MICAL2 MMP1 MMP10 MMP12 MMP13 MMP20 MMP27 MMP3 MMP7 MMP8 MOGAT2 MPEG1 MPPED2 MPZL2 MPZL3 MRE11 MRGPRD MRGPRF MRGPRX1 MRGPRX2 MRGPRX3 MRGPRX4 MRPL11 MRPL16 MRPL21 MRPL48 MRPL49 MS4A1 MS4A10 MS4A12 MS4A13 MS4A14 MS4A15 MS4A2 MS4A3 MS4A4A MS4A5 MS4A6A MS4A6E MS4A7 MS4A8 MSANTD2 MSANTD4 MTA2 MTCH2 MTMR2 MTNR1B MUC15 MUS81 MYBPC3 MYEOV MYO7A MYOD1 MYRF NAA40 NAALAD2 NAALADL1 NADSYN1 NARS2 NAT10 NAV2 NCAM1 NCAPD3 NCR3LG1 NDUFC2 NDUFC2-KCTD14 NDUFS3 NDUFS8 NDUFV1 NECTIN1 NELL1 NEU3 NFRKB NHERF4 NKAPD1 NLRX1 NNMT NOX4 NPAS4 NPAT NR1H3 NRGN NRIP3 NRXN2 NTM NUCB2 NUDT22 NUDT8 NUMA1 NUP160 NXF1 NXPE1 NXPE2 NXPE4 OAF OMP OOSP2 OPCML OR10AG1 OR10G4 OR10G7 OR10G8 OR10G9 OR10Q1 OR10S1 OR10V1 OR10W1 OR1S1 OR1S2 OR2AT4 OR4A15 OR4A16 OR4A47 OR4A5 OR4B1 OR4C11 OR4C12 OR4C13 OR4C15 OR4C16 OR4C3 OR4C45 OR4C46 OR4C6 OR4D10 OR4D11 OR4D5 OR4D6 OR4D9 OR4P4 OR4S1 OR4S2 OR4X1 OR4X2 OR5A1 OR5A2 OR5AK2 OR5AN1 OR5AP2 OR5AR1 OR5AS1 OR5B12 OR5B17 OR5B2 OR5B21 OR5B3 OR5D13 OR5D14 OR5D16 OR5D18 OR5F1 OR5I1 OR5J2 OR5L1 OR5L2 OR5M1 OR5M10 OR5M11 OR5M3 OR5M8 OR5M9 OR5T1 OR5T2 OR5T3 OR5W2 OR6M1 OR6Q1 OR6T1 OR6X1 OR8A1 OR8B12 OR8B2 OR8B3 OR8B4 OR8B8 OR8D1 OR8D2 OR8D4 OR8G1 OR8G5 OR8H1 OR8H2 OR8H3 OR8I2 OR8J1 OR8J3 OR8K1 OR8K3 OR8K5 OR8U1 OR8U3 OR8U8 OR9G1 OR9G4 OR9G9 OR9I1 OR9Q1 OR9Q2 OSBP OTUB1 OVOL1 P2RX3 P2RY2 P2RY6 P4HA3 PAAF1 PACS1 PACSIN3 PAFAH1B2 PAK1 PAMR1 PANX1 PANX3 PARVA PATE1 PATE2 PATE3 PATE4 PATL1 PAX6 PC PCF11 PCNX3 PCSK7 PDE2A PDE3B PDGFD PDHX PELI3 PEX16 PGA3 PGA4 PGA5 PGM2L1 PGR PHF21A PHLDB1 PHOX2A PICALM PIH1D2 PIK3C2A PITPNM1 PIWIL4 PKNOX2 PLAAT2 PLAAT3 PLAAT4 PLAAT5 PLCB3 PLEKHA7 PLEKHB1 PLET1 POGLUT3 POLA2 POLD3 POLD4 POLR2G POU2AF1 POU2AF2 POU2AF3 POU2F3 PPFIA1 PPME1 PPP1CA PPP1R14B PPP2R1B PPP2R5B PPP6R3 PRCP PRDM10 PRDM11 PRDX5 PRG2 PRG3 PRMT3 PRPF19 PRR5L PRRG4 PRSS23 PSMA1 PSMC3 PTGDR2 PTH PTPMT1 PTPN5 PTPRCAP PTPRJ PTS PUS3 PYGM QSER1 RAB1B RAB30 RAB38 RAB39A RAB3IL1 RAB6A RAD9A RAG1 RAG2 RAPSN RASGRP2 RASSF10 RBM14 RBM14-RBM4 RBM4 RBM4B RBM7 RCE1 RCN1 RCOR2 RDX RELA RELT REXO2 RHOD RIN1 RNASEH2C RNF121 RNF141 RNF169 RNF214 RNF26 ROBO3 ROBO4 ROM1 RPS13 RPS25 RPS3 RPS6KA4 RPS6KB2 RPUSD4 RRAS2 RSF1 RTN3 RTN4RL2 SAA1 SAA2 SAA2-SAA4 SAA4 SAAL1 SAC3D1 SART1 SAXO4 SBF2 SC5D SCGB1A1 SCGB1D1 SCGB1D2 SCGB1D4 SCGB2A1 SCGB2A2 SCN2B SCN3B SCN4B SCUBE2 SCYL1 SDHAF2 SDHD SELENOH SERGEF SERPING1 SERPINH1 SESN3 SF1 SF3B2 SHANK2 SIAE SIDT2 SIK2 SIK3 SIPA1 SIRAL1 SLC15A3 SLC17A6 SLC1A2 SLC22A10 SLC22A11 SLC22A12 SLC22A24 SLC22A25 SLC22A6 SLC22A8 SLC22A9 SLC25A45 SLC29A2 SLC35C1 SLC35F2 SLC36A4 SLC37A2 SLC37A4 SLC39A13 SLC3A2 SLC43A1 SLC43A3 SLC5A12 SLC6A5 SLCO2B1 SLN SMCO4 SMTNL1 SNX15 SNX19 SNX32 SORL1 SOX6 SPA17 SPATA19 SPCS2 SPDYC SPI1 SPINDOC SPON1 SPTBN2 SPTY2D1 SRPRA SRSF8 SSH3 SSRP1 ST14 ST3GAL4 STARD10 STIP1 STT3A STX3 STX5 SVIP SWAP70 SYT12 SYT13 SYT7 SYTL2 SYVN1 TAF1D TAF6L TAGLN TBC1D10C TBCEL TBX10 TCIRG1 TCN1 TCP11L1 TEAD1 TECTA TENM4 TESMIN TEX12 THAP12 THRSP THY1 THYN1 TIGD3 TIMM10 TIMM8B TIRAP TKFC TLCD5 TM7SF2 TMEM109 TMEM123 TMEM126A TMEM126B TMEM132A TMEM134 TMEM135 TMEM138 TMEM151A TMEM179B TMEM216 TMEM218 TMEM223 TMEM225 TMEM25 TMEM258 TMEM41B TMEM45B TMEM86A TMEM9B TMPRSS13 TMPRSS4 TMPRSS5 TMX2 TOP6BL TP53AIP1 TP53I11 TPCN2 TPH1 TRAF6 TRAPPC4 TREH TRIM29 TRIM44 TRIM48 TRIM49 TRIM49D2 TRIM51 TRIM64 TRIM64B TRIM64C TRIM77 TRMT112 TRPC6 TRPT1 TSG101 TSGA10IP TSKU TSPAN18 TTC12 TTC17 TTC36 TTC9C TUT1 TYR UBASH3B UBE2L6 UBE4A UBTFL1 UBXN1 UCP2 UCP3 UEVLD UNC93B1 UPK2 UQCC3 USH1C USP2 USP28 USP35 USP47 UVRAG VEGFB VPS11 VPS26B VPS37C VSIG2 VSTM5 VWA5A VWCE WDR74 WEE1 WNT11 WT1 XRRA1 YAP1 YIF1A YPEL4 ZBED5 ZBTB16 ZBTB3 ZBTB44 ZC3H12C ZDHHC13 ZDHHC24 ZDHHC5 ZFP91 ZFPL1 ZFTA ZNF143 ZNF202 ZNF408 ZNHIT2 ZNRD2 ZP1 ZPR1 ZW10
Column: ADVS-8-2001978-s004.xlsx-CNV-dels-11q23_3
Caption: q < 0.25 revealed 14 focal amplifications and 28 focal deletions (Figure S2, Table **S4**)  Supporting Table 4  Click here for additional data file

Genes (19): CD7 CSNK1D CYBC1 FN3K FN3KRP FOXK2 HEXD METRNL NARF OGFOD3 QTGAL RAB40B SECTM1 SLC16A3 TBCD TEX19 UTS2R WDR45B ZNF750
Column: ADVS-8-2001978-s004.xlsx-CNV-dels-17q25_3
Caption: q < 0.25 revealed 14 focal amplifications and 28 focal deletions (Figure S2, Table **S4**)  Supporting Table 4  Click here for additional data file

Paper: PMC8132153 (part 1 of 3)
